Source: Rummagene, which extracts columns of genes from supplementary tables. Genes are given as human symbols even where the study used another organism, and not in the table's order.

Genes (5): C2, C3, C4A, C5, C7
Column: ijms-23-11513.nxml--Atom
Caption: bond orbital (NBO) using the B3LYP/6-311++G (d, p) method; the charges are shown in **Table 1**  Natural population analysis (NPA) charge on the atoms of evodiamine (EVO) and rutaecarpine (RUT)C1C2C3C4C5N6C7O5

Paper: PMC9570036
